Source: Rummagene, which extracts columns of genes from supplementary tables. Genes are given as human symbols even where the study used another organism, and not in the table's order.

Genes (16): ADAMTS7, CA10, CD109, CTBS, FKBP14, GPC4, HSPA5, LEP, LIPC, LIPF, LIPI, NTN1, PGLYRP2, PGLYRP3, PLBD2, TF
Column: 12864_2022_Article_8845.nxml--Human_ortholog_s_best_score
Caption: analysis of the up-regulated genes revealed a number of significantly enriched terms. The top **2**  Identification of putative secreted protein coding genes that are upregulated in response to acute exerciseLEPCD109PGLYRP3SERPINI1.SERPINB1TFMMP14, MMP24PGLYRP2LIPILIPFPLBD2PTPRQ,KIRREL1,NTM,KIRREL3,DSCAML1,NCAM1,LRIT1,OPCML,LSAMP,IGSF9,PAPLN,NEGR1,LRIT3,SDK1,USH2A,KIRREL2,IGLON5,SDK2,DSCAM,NCAM2,IGSF9BCA10HSPA5NTN1NRG4,NRG1,NRG3LIPCFKBP14OVGP1,CHIT1CTBSSDC2,SDC1,SDC4NODAL,TGFB3,GDF15GPC4ADAMTS7

Paper: PMC9425970
